Paper: PMC10117161 (part 1 of 2)
Source: Rummagene, which extracts columns of genes from supplementary tables. Genes are given as human symbols even where the study used another organism, and not in the table's order.

Column: hmg-2022-ce-00614_hernandez_supp_table_1_ddac303.xlsx-Gene_lists-iBMEC_DEGs
Caption: and Biological Processes (Fig. 2B) on matrix-related genes represented in the iAstro DEG list. **Supplementary Material, Table S1**  Click here for additional data file
Genes (2394): AACS, AADACL3, AATF, ABCA12, ABCA5, ABCA7, ABCB1, ABCC4, ABCC6, ABCE1, ABCG2, ABHD17C, ABRAXAS1, ABTB1, ACAD10, ACAD9, ACAT2, ACBD6, ACBD7, ACER2, ACHE, ACKR3, ACLY, ACOT11, ACOT7, ACOX3, ACP3, ACSL3, ACSL4, ACSL5, ACTA1, ACTA2, ACTC1, ACTG2, ACTN1, ACTN4, ACVR1, ACY1, ADA, ADA2, ADAM12, ADAM17, ADAM23, ADAM8, ADAMTS17, ADAMTS18, ADAMTS6, ADAMTS7, ADAT2, ADCY5, ADD3, ADGRE2, ADGRG6, ADGRL2, ADHFE1, ADPRH, ADRA1B, ADSS2, AEBP2, AEN, AFAP1L1, AGAP3, AGAP9, AGBL4, AGRN, AGTPBP1, AHI1, AHNAK2, AHRR, AIFM1, AJAP1, AJUBA, AK4, AKAP12, AKAP5, AKR1C1, AKR1C2, AKT1, ALCAM, ALDH1A3, ALDH1L1, ALDH6A1, ALDH7A1, ALDH9A1, ALG10B, ALOX15, ALPK2, AMMECR1, AMOTL2, AMPD2, AMPD3, ANGEL2, ANGPTL2, ANK1, ANK3, ANKLE1, ANKRD1, ANKRD23, ANKRD33, ANKRD33B, ANKRD46, ANKS1A, ANKZF1, ANO10, ANO4, ANO5, ANO6, ANO9, ANOS1, ANXA11, ANXA2, AP1B1, AP1G2, AP1S3, AP2M1, APCDD1, APEH, API5, APMAP, APOB, APOBEC3B, APOBEC3C, APOBEC3F, APOBEC3G, APOC1, APOE, APOL2, APOO, APOOL, AQP3, ARAP3, AREL1, ARHGAP18, ARHGAP8, ARHGDIG, ARHGEF26, ARHGEF28, ARHGEF35, ARHGEF5, ARL13B, ARL15, ARL4D, ARL6IP5, ARMCX1, ARRB1, ARRDC2, ARRDC3, ARRDC4, ARSB, ARSI, ARSJ, ASCL4, ASS1, ASXL1, ATF1, ATF4, ATG16L2, ATG4A, ATG4C, ATG9A, ATG9B, ATL3, ATN1, ATOX1, ATP10B, ATP10D, ATP11C, ATP13A2, ATP1A2, ATP1B1, ATP2B1, ATP2C2, ATP6AP2, ATP6V0A4, ATP6V0E1, ATP6V0E2, ATP6V1B1, ATP6V1E1, ATP6V1F, ATP6V1G2, ATP7B, ATP8B1, ATP8B4, ATRAID, AUNIP, AURKC, AVPI1, AXIN2, AZIN2, B2M, B3GALNT1, B3GNT7, B4GALNT3, B4GALNT4, B4GALT1, BABAM2, BACE1, BACE2, BAG4, BAG6, BAHD1, BAMBI, BBS2, BBS9, BCAM, BCAR1, BCAT2, BCL11A, BCL6B, BCLAF1, BCLAF3, BCORL1, BCS1L, BDH1, BEAN1, BET1, BEX2, BEX3, BEX4, BKGD, BLCAP, BLVRB, BMP4, BMP5, BMP7, BMPER, BNIPL, BOK, BORCS6, BORCS7, BPGM, BRAF, BRD2, BRD8, BRSK1, BRWD1, BSG, BST2, BTF3, BTF3L4, BTG2, BTN3A2, C11orf87, C12orf57, C12orf76, C16orf54, C19orf33, C19orf38, C1QL2, C1QL3, C1QL4, C1QTNF1, C1QTNF6, C1orf198, C20orf204, C21orf140, C2CD2, C3orf52, C5, C5orf15, C5orf63, C6orf62, CA11, CA3, CA5B, CA8, CAB39, CACNA1F, CACNA1H, CACNB3, CACNG4, CACNG8, CAD, CADM1, CADM2, CADM4, CALB2, CALCOCO2, CALHM4, CALHM5, CALM3, CALR, CALU, CAMK1D, CAMK1G, CAMLG, CAMSAP1, CAMTA2, CAP2, CAPN3, CAPS, CAPS2, CARD10, CARD11, CARHSP1, CARMIL1, CARMIL2, CASK, CASP10, CASP8, CASQ1, CAV1, CAV2, CBFA2T3, CBLB, CBLN1, CBR3, CBX7, CC2D2A, CCBE1, CCDC107, CCDC112, CCDC125, CCDC126, CCDC163, CCDC169-SOHLH2, CCDC175, CCDC183, CCDC28A, CCDC32, CCDC40, CCDC47, CCDC50, CCDC60, CCDC69, CCDC77, CCDC8, CCDC80, CCDC88A, CCDC88B, CCL2, CCN1, CCN2, CCND1, CCND3, CCNDBP1, CCNG1, CCNJL, CCR6, CD14, CD151, CD22, CD274, CD40, CD44, CD74, CD79B, CD82, CD99L2, CDC14A, CDC42, CDC42EP3, CDC42EP4, CDC42EP5, CDC50A, CDH1, CDH11, CDH12, CDH2, CDH24, CDH3, CDH4, CDH6, CDIN1, CDK16, CDKN1A, CDKN1B, CDKN1C, CDX2, CDYL, CEACAM1, CEBPA, CEBPB, CEL, CELSR1, CEMIP2, CEP120, CEP128, CEP192, CERS6, CES1, CFAP43, CFAP70, CFLAR, CGGBP1, CGN, CHCHD2, CHCHD7, CHD3, CHM, CHMP4B, CHRAC1, CHRM2, CHST15, CILK1, CIRSR, CITED4, CKAP2L, CKB, CKLF, CLCN1, CLCN4, CLCNKA, CLDN10, CLDN15, CLDN2, CLDN3, CLDN4, CLDN6, CLDND2, CLIC1, CLIC2, CLINT1, CLIP2, CLK1, CLK4, CLPTM1L, CLPX, CLU, CMBL, CMTM3, CMTM7, CNIH2, CNN1, CNNM3, CNOT12, CNOT3, CNPY4, CNR1, CNTN1, CNTNAP2, CNTNAP3, CNTNAP3B, CNTRL, COL10A1, COL14A1, COL17A1, COL18A1, COL1A1, COL26A1, COL3A1, COL4A5, COL5A1, COL9A3, COLEC12, COMMD2, COMT, COP1, COQ8A, COTL1, COX20, CPAMD8, CPPED1, CPS1, CPT1C, CPVL, CRABP2, CRAT, CREB5, CREBRF, CREG2, CRELD2, CREM, CRH, CRHBP, CRIP1, CRISPLD1, CRISPLD2, CRY2, CRYL1, CS, CSF1, CSF2RA, CSF3R, CSKMT, CSNK1A1, CSNK1D, CSRNP1, CSRP1, CSRP2, CTC1, CTDSP2, CTDSPL, CTNND1, CTSF, CTSL, CUL4B, CUX1, CXCL12, CXCL14, CXCL16, CYBA, CYBRD1, CYGB, CYLD, CYP19A1, CYP24A1, CYP2S1, CYP3A5, CYP3A7, CYP4V2, CYRIA, CYSTM1, CYTH2, CYYR1, D2HGDH, DAAM1, DAB2, DACH1, DACT1, DAPK1, DAPK2, DAPK3, DBN1, DBNDD1, DBNDD2, DBP, DCAF11, DCAF12L1, DCAF17, DCAF4, DCBLD1, DCDC2, DCLK2, DCN, DCP1A, DCP1B, DCP2, DCT, DDR2, DDX18, DDX3X, DDX5, DEDD2, DENND2D, DENND4A, DENND6A, DERL1, DGLUCY, DHRS2, DHRS7B, DHTKD1, DHX30, DIAPH2, DIS3L, DLC1, DLG2, DLGAP1, DLGAP2, DLGAP4, DLX2, DMAC1, DMD, DMRT2, DMXL2, DNAAF19, DNAAF9, DNAH11, DNAH6, DNAI3, DNAJB1, DNAJB6, DNAJC1, DND1, DNM1, DOCK11, DOCK8, DOCK9, DOK4, DOK5, DPF1, DPF2, DPH3, DPP10, DPP3, DPPA2, DQX1, DRC4, DRC8, DRD2, DSC3, DSCAM, DSEL, DTD2, DTX3L, DTX4, DUSP11, DUSP14, DUSP15, DUSP16, DUSP23, DUSP4, DVL1, DVL2, DYRK2, EBI3, EBP, ECH1, ECI2, EDA2R, EDARADD, EDC3, EDIL3, EDNRA, EDNRB, EEF1A2, EEF2, EEF2K, EEIG1, EEIG2, EFCAB13, EFEMP1, EFHD2, EFNA2, EFNA5, EFNB1, EFR3B, EGF, EGFL7, EHD1, EHD2, EID2, EIF1AX, EIF2S3, EIF3C, EIF3CL, EIF3D, EIF3E, EIF3M, EIF4A2, EIF4B, EIF4G2, ELAC2, ELAVL2, ELF3, ELMO3, ELMOD1, ELN, ELOVL6, ELP2, EMC1, EMC10, EMC2, EML1, EML2, EN1, ENC1, ENDOD1, ENDOV, ENHO, ENOX2, ENPP1, ENTPD4, EOGT, EPB41L1, EPB41L3, EPB41L4B, EPDR1, EPHA1, EPHA2, EPHA8, EPHB2, EPHB3, EPHB6, EPM2AIP1, EPSTI1, ERAP2, ERBB3, ERC1, ERCC5, ERICH1, ERLIN1, ERP27, ERRFI1, ESD, ESPN, ESRRA, ESYT1, ETFA, ETHE1, ETS2, ETV3L, ETV4, EVA1A, EXOC3, EYA2, FAABTP, FAAH, FADS1, FADS2, FAM110A, FAM117B, FAM120C, FAM131B, FAM156A, FAM180B, FAM199X, FAM20A, FAM217B, FAM219A, FAM8A1, FARP1, FAS, FASTKD5, FAT2, FAT3, FAXDC2, FBLIM1, FBN3, FBXO32, FBXO8, FBXW2, FBXW4, FBXW8, FCGRT, FCHO1, FDXR, FERMT2, FGF2, FGF9, FGFR3, FGGY, FHL2, FHOD3, FIGNL1, FILIP1L, FKBP1A, FKBP5, FLNA, FLVCR2, FLYWCH1, FLYWCH2, FMN2, FMO1, FNDC3A, FNDC5, FOXA1, FOXA3, FOXJ1, FOXJ3, FOXK1, FOXN3, FOXO1, FOXO4, FRA10AC1, FRAT2, FRMD4B, FRMD6, FRMPD3, FSCN1, FSD1, FSIP2, FST, FSTL4, FTH1, FTL, FUNDC1, FUT4, FUT9, FXYD3, FZD4, FZD5, FZD7, GABPA, GABRE, GABRP, GADD45B, GAGE10, GALNS, GALNT10, GALNT13, GALNT6, GALT, GANAB, GAPDH, GAS1, GAS2L1, GAS6, GASK1B, GATA2, GATA3, GATA6, GATM, GBGT1, GCNT2, GDF11, GDF15, GDF6, GDNF, GDPD5, GEM, GEMIN8, GFPT2, GGA1, GGA2, GINM1, GJA1, GJA3, GJA5, GJD3, GLDC, GLE1, GLI2, GLIPR1, GLUD1, GMDS, GMPPB, GNAI1, GNAT3, GNG12, GNG2, GNG4, GNPDA1, GOLGA1, GOLGA8A, GOLGA8B, GOLGB1, GOLIM4, GOLPH3L, GORASP1, GOSR1, GOSR2, GOT2, GPAT4, GPC2, GPC3, GPC4, GPC6, GPD1L, GPHN, GPHRA, GPR153, GPR155, GPR160, GPR173, GPR20, GPR26, GPR50, GPRC5B, GPRIN1, GPRIN3, GPX3, GRAMD2A, GRAMD2B, GRB7, GRHL2, GRIK1, GRIN2D, GRIN3A, GRIP1, GRIP2, GRIPAP1, GRK5, GRPR, GRSF1, GSDMB, GSDMD, GSKIP, GSN, GSR, GSTK1, GSTM2, GSTM4, GTF2H2, GUCY1A1, GUCY1B1, GUCY2F, H3-3B, HACD1, HACD3, HACD4, HACE1, HADHA, HAPLN1, HAPLN4, HCAR1, HCAR2, HCN2, HDAC10, HDAC11, HDX, HECTD2, HECTD3, HEPH, HERC3, HERC5, HERPUD1, HES2, HES3, HES4, HES6, HHIP, HIBADH, HIC2, HK1, HLA-A, HLA-C, HLA-DOA, HLA-DQB1, HLA-E, HLTF, HM13, HMCN1, HMCN2, HMGA1, HMGA2, HMGB1, HMGN1, HNMT, HNRNPUL1, HOMER1, HOMER3, HOXA3, HOXA5, HOXC13, HP1BP3, HPGD, HPRT1, HPS5, HPSE, HRC, HS1BP3, HS6ST2, HSBP1L1, HSD17B11, HSD17B12, HSD17B4, HSD3B1, HSP90B1, HSPA13, HSPA1B, HSPA2, HSPA5, HSPB8, HTR1D, HTR1E, HTR2C, HTR7, HTRA1, HTT, HYAL2, HYCC2, HYOU1, IAH1, ICAM5, ID1, IFI16, IFI27L2, IFIH1, IFITM1, IFITM2, IFITM3, IFNAR2, IGBP1, IGDCC3, IGDCC4, IGF2, IGFBP2, IGFBP3, IGFBP4, IGFBP7, IGFBPL1, IGIP, IGSF1, IK, IKBIP, IKBKB, IKBKE, IKZF4, IL13RA1, IL16, IL20RA, IL2RB, IL32, ILRUN, IMMP2L, IMPDH1, INF2, INKA2, INPP5D, INSR, INTU, IQCJ-SCHIP1, IRAK1, IRF1, IRF2, IRS1, IRS2, IRX1, IRX2, ISCU, ISL1, ITGA4, ITGA9, ITGAV, ITGB2, ITGB5, ITGB6, ITM2C, ITPKC, ITPR2, ITSN2, IVNS1ABP, JADE2, JADE3, JARID2, JMY, JPH1, JRKL, JUN, JUP, KANK1, KAT2B, KATNAL2, KATNBL1, KCNAB1, KCND2, KCNE5, KCNF1, KCNG1, KCNJ10, KCNJ13, KCNJ15, KCNJ8, KCNK5, KCNMA1, KCNMB4, KCNN1, KCNN4, KCNS1, KCNT2, KCTD10, KCTD17, KDM1A, KDM4C, KDM5C, KDR, KDSR, KHDC4, KHDRBS3, KIAA1143, KIAA1191, KIAA1549L, KIAA1614, KIF13B, KIF1A, KIF21A, KIF26B, KIF3B, KIF5C, KIRREL1, KIZ, KLC1, KLC2, KLHL13, KLHL15, KLHL24, KLHL35, KLHL9, KLRC2, KLRF1, KRR1, KRT15, KRT19, KRT81, KTN1, L1TD1, L3MBTL3, L3MBTL4, LAMA1, LAMC1, LAMP3, LAP3, LAPTM4B, LARP6, LASP1, LATS2, LCTL, LDAF1, LDAH, LDLR, LDLRAD4, LEFTY1, LEFTY2, LEPROTL1, LETMD1, LGALS3, LGALS3BP, LGALS8, LGI2, LGI4, LGR6, LHFPL4, LHX5, LIFR, LIG3, LIMA1, LIMD2, LIMK2, LIMS1, LIMS2, LIN28B, LITAF, LLPH, LMAN2, LMBRD1, LMNB2, LMO1, LMO2, LMO4, LMO7, LOX, LOXL1, LOXL2, LPAR3, LPAR5, LPGAT1, LPXN, LRCH2, LRCH4, LRFN4, LRRC23, LRRC37B, LRRC4, LRRC8A, LRRK1, LRRN1, LRRTM4, LTAP1, LTBP1, LTBR, LURAP1, LUZP2, LY6E, LY6H, LYG1, LYPD1, LYPD3, LYPLAL1, LYRM1, LYST, MACROD1, MAGED2, MAGEF1, MAGEH1, MAGI2, MAK16, MAMDC2, MAML2, MAN1A1, MAN2B1, MANEA, MANF, MANSC1, MAP3K1, MAP3K13, MAP3K3, MAP4K3, MAP4K4, MAP4K5, MAPK6, MAPK8IP1, MAPRE1, MARCKS, MARCKSL1, MARCO, MARK3, MARVELD1, MARVELD2, MASP1, MASTL, MBLAC2, MBNL3, MBOAT1, MBOAT2, MCM2, MCM4, MCOLN2, MDGA2, ME2, MED18, MEF2A, MEF2C, MEGF9, MEIOC, MEIS1, MEIS3, MERTK, MEST, METTL15, METTL27, MEX3C, MFAP2, MFAP5, MFN1, MGAT4A, MGLL, MIB1, MICAL1, MICOS10-NBL1, MICU1, MICU3, MID1IP1, MID2, MIER3, MIF4GD, MIOS, MKNK2, MKRN1, MKRN2, MLF1, MLKL, MLLT11, MLN, MME, MMP10, MMP17, MMP2, MMP9, MMRN2, MOB3B, MOCS1, MORC4, MORF4L2, MOSPD1, MOV10, MOXD1, MPDZ, MPP1, MPPE1, MPRIP, MPZL1, MRC2, MRE11, MRPL14, MRRF, MSANTD3, MSI2, MSRB3, MTA3, MTM1, MTMR1, MTMR7, MTOR, MUC12, MUC16, MUC19, MUC3A, MVB12A, MXD1, MXI1, MXRA8, MYBL1, MYCL, MYCT1, MYH14, MYH15, MYH7B, MYL5, MYL6, MYL9, MYO15B, MYO18A, MYO19, MYO5B, MYO7A, MYOF, MYOM2, MYORG, MYOZ1, N4BP2L1, NAB1, NABP2, NADSYN1, NAGA, NAGK, NAIP, NALF1, NAMPT, NAPRT, NARS1, NAV2, NBPF1, NBPF15, NCAM1, NCAM2, NCEH1, NCOA4, NCS1, NDFIP1, NDN, NDNF, NDST1, NDUFAF2, NDUFS5, NDUFV1, NDUFV3, NECTIN1, NECTIN4, NEDD4L, NES, NETO2, NEURL1, NEXN, NFATC1, NFATC2, NFIB, NFKBIA, NGRN, NHLRC3, NHS, NHSL1, NID2, NINJ1, NIPA2, NIPSNAP1, NIPSNAP2, NISCH, NIT2, NKAIN1, NKAIN4, NKD1, NKD2, NKPD1, NLGN2, NLGN3, NLGN4X, NLN, NLRC5, NLRP2, NMD3, NME3, NME4, NMNAT2, NNAT, NOA1, NOC4L, NOL3, NOL4, NOL4L, NOMO3, NOS2, NOTCH1, NOTCH3, NOTCH4, NOTUM, NOX4, NPAS4, NPC2, NPEPPS, NPHP3, NPIPA7, NPIPA8, NPNT, NPTN, NQO2, NR2C1, NR2F2, NR6A1, NREP, NRK, NSMCE1, NT5DC2, NT5E, NUAK1, NUDCD3, NUDT12, NUDT4B, NUMBL, NUP88, NUPR1, NXF1, NXPH2, NXPH4, NXT2, NYAP1, NYNRIN, OAF, OCA2, OCRL, ODAPH, OFD1, OGDHL, OGG1, OGT, OLFML1, OMA1, OPHN1, OR2A4, ORAI3, ORMDL1, ORMDL3, OSBPL3, OSBPL6, OSBPL9, OSR1, OTUD3, OTUD5, OTX1, OVOL1, OXR1, OXTR, P2RX3, P2RX4, PABIR2, PABIR3, PABPC1, PABPC1L2B, PABPC4, PACSIN2, PAIP2B, PAK6, PALLD, PANX2, PAOX, PAQR6, PAQR7, PARP9, PATL1, PBX1, PBXIP1, PC, PCCA, PCDH1, PCDH17, PCDH7, PCDH9, PCDHA12, PCDHB10, PCDHB12, PCDHB13, PCDHB14, PCDHB16, PCDHB3, PCDHB5, PCDHB8, PCDHB9, PCDHGA6, PCDHGA8, PCDHGB4, PCDHGC3, PCGF3, PCMTD1, PCP4, PCSK7, PCTP, PCYT1B, PDCD4, PDCL, PDE3B, PDE4D, PDE9A, PDGFC, PDGFD, PDIA2, PDIA3, PDIA4, PDIA6, PDK2, PDK3, PDLIM2, PDLIM7, PDPN, PDPR, PDRG1, PDXDC1, PDZD2, PDZD7, PDZRN3, PEA15, PEF1, PEG3, PENK, PEX12, PEX6, PFKFB3, PFN2, PGAM1, PGAM5, PGD, PGF, PGS1, PHF6, PHGDH, PHKA2, PHLDA2, PHLDB2, PHLDB3, PIEZO1, PIEZO2, PIGA, PIGT, PIGW, PIGX, PIGZ, PIK3IP1, PIK3R1, PIM2, PINK1, PIP4K2A, PISD, PITPNC1, PITRM1, PITX1, PITX2, PIWIL2, PJA1, PJVK, PKIA, PKIB, PKN2, PKP2, PKP3, PLA2G12A, PLAC8, PLAG1, PLAU, PLCB1, PLCB3, PLCB4, PLCD1, PLCXD2, PLCXD3, PLD3, PLD5, PLD6, PLEKHA6, PLEKHA7, PLEKHF1, PLEKHG1, PLEKHG2, PLEKHG4B, PLEKHH2, PLIN2, PLOD1, PLSCR1, PLTP, PLXDC2, PMEPA1, PML, PMPCB, PNMA1, PNMA8B, PNPLA2, PNPLA8, PNPO, PNRC1, POFUT1, POGLUT3, POLA1, POLI, POLM, POLR1D, POLR2F, POMZP3, POPDC2, PORCN, POSTN, POTEF, POU2AF3, POU2F3, PPA1, PPIC, PPIL3, PPM1A, PPP1R14B, PPP2R2B, PPP6R3, PRDM5, PRDX4, PRKAB1, PRKCD, PRKD3, PRKX, PRMT2IP, PRNP, PROM2, PROS1, PRPF38B, PRPS1, PRPS2, PRR5, PRRG1, PRRG3, PRRG4, PRTFDC1, PRTG, PRXL2A, PSD4, PSG2, PSG7, PSMB8, PSMD10, PSME1, PSMG2, PSTPIP2, PTCHD4, PTER, PTGES, PTGR1, PTGR3, PTHLH, PTK7, PTPN14, PTPRD, PTPRS, PTPRZ1, PUDP, PUM2, PURA, PVRIG, PWWP3B, PYGO1, QNG1, RAB11FIP4, RAB15, RAB1B, RAB20, RAB22A, RAB29, RAB34, RAB38, RAB39B, RAB3D, RAB3IL1, RAB40A, RAB9A, RAB9B, RAC1, RAC2, RACK1, RAD21, RADX, RAF1, RALB, RALBP1, RANBP17, RAP2C, RASA3, RASEF, RASGEF1A, RASGEF1B, RASGRF2, RASGRP1, RASL10A, RASL11A, RASL12, RASSF8, RBL2, RBM38, RBM41, RBM47, RBMS1, RBMX2, RCBTB2, RCN3, RCOR1, RDH11, RELN, RETREG3, REXO4, RFK, RGL4, RGMA, RGPD2, RGPD4, RGS10, RGS14, RGS16, RGS2, RHBDD1, RHBDL3, RHOB, RHOBTB2, RHOBTB3, RIBC1, RICTOR, RIN1, RIN3, RIOK3, RIOX2, RIPPLY3, RIT1, RMND5A, RND1, RND3, RNF10, RNF112, RNF168, RNF187, RNF20, RNF207, RNF212, RNF217, RNF24, RNF4, RNPEPL1, ROBO1, ROBO2, ROR1, RP2, RPE, RPGR, RPL10A, RPL12, RPL14, RPL18, RPL18A, RPL22L1, RPL24, RPL29, RPL3, RPL32, RPL34, RPL36, RPL36A, RPL38, RPL39, RPN2, RPRD1B, RPS10, RPS14, RPS15A, RPS18, RPS19, RPS23, RPS26, RPS27L, RPS29, RPS3, RPS4X, RPS6KA3, RPS9, RPSA2, RPUSD4, RRAGA, RSPO1, RSPO3, RTN1, RTN4R, RUNX1, RUNX1T1, RWDD2B, RYR3, S100A10, S100A11, S100A13, S100A16, S100A3, S100A4, S100A6, S100A7, S100P, SACK1F, SACS, SAMD1, SAMD3, SANBR, SAP25, SAP30, SAR1B, SAT1, SAXO4, SBK1, SCAMP1, SCAMP5, SCARA3, SCD5, SCHIP1, SCML1, SCN11A, SCNN1A, SCNN1B, SCUBE3, SDC1, SDC2, SDCBP, SDCBP2, SDHA, SDK1, SDSL, SEC24D, SEC31B, SECISBP2L, SELENOP, SEMA3A, SEMA3C, SEMA3D, SEMA7A, SENP7, SEPTIN3, SERF2, SERP2, SERPINA1, SERPINA5, SERPINB1, SERPINE1, SERPINF2, SERPING1, SERPINH1, SERTAD4, SESN1, SETD7, SF3A1, SF3B1, SF3B4, SFMBT2, SGPP1, SH2D1A, SH3BP1, SH3BP5, SH3GL1, SH3GL3, SH3GLB2, SH3KBP1, SH3RF1, SHISA4, SIGLEC6, SIGMAR1, SIL1, SIN3B, SIPA1L2, SIRPA, SIRPB1, SKIL, SLC10A4, SLC11A2, SLC12A2, SLC13A4, SLC15A2, SLC15A4, SLC16A1, SLC16A10, SLC16A12, SLC16A14, SLC16A2, SLC16A3, SLC16A8, SLC16A9, SLC17A5, SLC18A3, SLC1A3, SLC1A5, SLC1A6, SLC22A15, SLC22A17, SLC23A2, SLC24A3, SLC25A23, SLC25A25, SLC25A27, SLC25A4, SLC25A43, SLC25A48, SLC27A1, SLC27A4, SLC29A1, SLC29A3, SLC2A13, SLC30A8, SLC35A1, SLC35C1, SLC37A3, SLC38A4, SLC39A2, SLC39A3, SLC39A8, SLC3A2, SLC43A3, SLC44A2, SLC44A3, SLC44A5, SLC46A1, SLC4A8, SLC52A3, SLC67A1, SLC6A11, SLC6A8, SLC71A2, SLC7A1, SLC7A11, SLC7A2, SLC7A5, SLC7A8, SLC8A1, SLC9A3, SLC9A7, SLC9C2, SLCO2A1, SLCO3A1, SLCO4C1, SLFN12, SLFN13, SLITRK6, SMAD3, SMAD7, SMARCA1, SMARCD1, SMARCD2, SMC1A, SMCHD1, SMN1, SMN2, SMOC1, SMOC2, SMPD1, SMPDL3A, SMPDL3B, SMS, SMURF1, SMYD3, SNAP23, SNAPC1, SNCAIP, SNCG, SNRK, SNRPN, SNURF, SNX12, SNX3, SNX30, SNX33, SOAT1, SOD3, SORCS1, SORL1, SORT1, SOST, SOX13, SOX15, SOX2, SP100, SP4, SP6, SPAG17, SPAG9, SPARCL1, SPATA18, SPATA20, SPATS1, SPATS2, SPATS2L, SPEG, SPIN3, SPINT2, SPOCK1, SPOCK3, SPP1, SPR, SPRY2, SPSB1, SPTBN1, SPTBN2, SPTBN5, SPTLC2, SPTLC3, SQSTM1, SRF, SRPX2, SRR, SRRM4, SRSF6, SSC4D, SSC5D, SSR4, ST3GAL1, ST3GAL4, ST3GAL5, ST6GAL1, ST6GALNAC3, ST6GALNAC6, ST7L, STAG2, STAMBPL1, STAP2, STAT5A, STAT6, STC1, STC2, STEAP3, STIM2, STK17B, STK39, STN1, STOM, STON1-GTF2A1L, STON2, STPG3, STRA6, STRBP, STRN4, STS, STX16, STX17, STX6, STXBP1, STYK1, SUCO, SULF2, SUMF2, SUOX, SUPT5H, SUSD4, SUSD6, SVIP, SVOPL, SYBU, SYCP2, SYCP2L, SYDE1, SYNGR1, SYNPO2, SYPL1, SYT1, SYT11, SYT12, SYT14, SYTL4, SYTL5, TAB2, TAB3, TADA3, TAF4B, TAF5, TAFA5, TAGLN, TAPBPL, TAS2R5, TBC1D16, TBC1D17, TBC1D2B, TBC1D4, TBC1D8B, TBC1D9B, TBL1Y, TBX15, TCEAL1, TCEAL2, TCEAL3, TCEAL4, TCEAL5, TCEAL7, TCEAL8, TCEAL9, TCEANC, TCF3, TCF4, TCF7L2, TCFL5, TCIM, TCN2, TCTN1, TDG, TDRD3, TEAD1, TEAD2, TEDC1, TENM2, TENM3, TENT5A, TERF2IP, TES, TESK2, TFAP2B, TFE3, TFEB, TFPI, TFRC, TGFB3, TGFBR3, TGIF1, TGM4, THBS1, THNSL2, THOC3, THUMPD3, TIMM23, TIMM23B, TIMM8A, TLCD4, TLE2, TLE5, TLN2, TLR3, TM2D3, TM6SF2, TM9SF4, TMBIM1, TMC4, TMC5, TMC7, TMCO4, TMCO6, TMED9, TMEFF2, TMEM101, TMEM117, TMEM121B, TMEM123, TMEM132A, TMEM132C, TMEM135, TMEM141, TMEM158, TMEM164, TMEM165, TMEM175, TMEM176A, TMEM176B, TMEM187, TMEM200A, TMEM200C, TMEM219, TMEM243, TMEM266, TMEM47, TMEM51, TMEM54, TMEM63A, TMEM87B, TMEM92, TMPO, TMPRSS11F, TMPRSS13, TMSB15B, TMSB4X, TMT1A, TMTC1, TMX3, TMX4, TNFAIP2, TNFRSF10B, TNFRSF10C, TNFRSF12A, TNFRSF19, TNFRSF1B, TNFSF9, TNKS, TNNT3, TNS1, TNS3, TNXB, TOM1L2, TOMM20, TOMM70, TOP1MT, TOP2A, TOP6BL, TOR1AIP2, TOR4A, TP53, TP53INP1, TP73, TPM1, TPM2, TPM4, TPRA1, TPRG1L, TPX2, TRAF2, TRANK1, TRAPPC2, TRAPPC4, TRAPPC9, TRIM14, TRIM16, TRIM17, TRIM25, TRIM27, TRIM29, TRIM32, TRIM38, TRIM58, TRIM6, TRIM62, TRIM66, TRIM7, TRIP10, TRIQK, TRMT1L, TRO, TRPC5, TRPC5OS, TRPM3, TRPS1, TRPV2, TRPV3, TRPV6, TSC1, TSC22D3, TSC22D4, TSFM, TSHZ1, TSHZ2, TSLIG1, TSLIG2, TSPAN15, TSPAN5, TSPOAP1, TSPYL2, TSPYL5, TSTD1, TTC27, TTC32, TTC38, TTC9, TUBA3D, TUBB, TUBB3, TUBG1, TVP23B, TVP23C-CDRT4, TWF1, TWIST2, TWSG1, TXN, TXNDC15, TXNDC16, TXNIP, TXNRD3, TYW1B, UAP1L1, UBA1, UBALD2, UBB, UBE2D1, UBE2G1, UBE2H, UBE2J1, UBE2L3, UBE2L6, UBE2O, UBE4A, UBIAD1, UBL4A, UBN2, UBXN2A, UBXN4, UCHL1, UCP2, UFL1, UGP2, UHRF1, UNC13D, UNC5B, UNC93B1, UQCC1, UQCRC2, URB1, USB1, USHBP1, USP11, USP12, USP39, USP40, USP46, USP5, UTP18, UTY, UVRAG, VAMP5, VASH1, VASH2, VASN, VCAN, VCL, VEPH1, VGF, VGLL3, VGLL4, VOPP1, VPS13B, VPS33B, VPS45, VSIG10L, VSTM2L, VWA3A, VWC2, VWCE, VWDE, WASF1, WASHC2C, WBP1, WDR19, WDR44, WDR86, WDTC1, WHAMM, WHRN, WIPI2, WLS, WNT10A, WNT3, WNT4, WNT6, WNT7A, WNT7B, WWC2, WWC3, WWOX, WWP1, WWTR1, XDH, XKR4, XKR6, XPR1, YWHAZ, ZAN, ZAR1L, ZBED11, ZBED5, ZBTB1, ZBTB33, ZBTB40, ZC2HC1A, ZC3HAV1, ZCCHC12, ZCCHC3, ZDHHC9, ZER1, ZFAND3, ZFHX4, ZFYVE16, ZIK1, ZMAT3, ZMIZ1, ZMYND11, ZNF107, ZNF117, ZNF124, ZNF175, ZNF214, ZNF215, ZNF217, ZNF224, ZNF251, ZNF280B, ZNF280C, ZNF280D, ZNF283, ZNF284, ZNF285, ZNF33B, ZNF365, ZNF385A, ZNF385B, ZNF385C, ZNF395, ZNF43, ZNF439, ZNF467, ZNF471, ZNF48, ZNF487, ZNF492, ZNF501, ZNF513, ZNF514, ZNF521, ZNF550, ZNF552, ZNF555, ZNF558, ZNF562, ZNF572, ZNF577, ZNF581, ZNF584, ZNF596, ZNF600, ZNF618, ZNF641, ZNF667, ZNF676, ZNF677, ZNF681, ZNF691, ZNF697, ZNF71, ZNF717, ZNF718, ZNF729, ZNF730, ZNF761, ZNF780A, ZNF83, ZNF835, ZNF841, ZNF850, ZNF862, ZNF92, ZNHIT6, ZNRF3, ZSCAN26

Column: hmg-2022-ce-00614_hernandez_supp_table_1_ddac303.xlsx-Gene_lists-iBMEC_up
Caption: and Biological Processes (Fig. 2B) on matrix-related genes represented in the iAstro DEG list. **Supplementary Material, Table S1**  Click here for additional data file
Genes (1015): AACS, ABCA7, ABCB1, ABCC6, ABCE1, ACAT2, ACBD6, ACKR3, ACLY, ACOT11, ACOT7, ACOX3, ACP3, ACSL3, ACTA1, ACTA2, ACTC1, ACTG2, ACTN1, ACTN4, ACVR1, ADAM17, ADAM23, ADAMTS17, ADAMTS18, ADAMTS6, ADAMTS7, ADD3, ADGRE2, ADGRL2, ADPRH, ADRA1B, AGBL4, AGRN, AHI1, AJAP1, AJUBA, AKAP12, AKAP5, AKT1, ALG10B, AMOTL2, ANGEL2, ANGPTL2, ANK3, ANKRD1, ANKS1A, ANO4, ANO5, ANXA2, AP1B1, AP1S3, AP2M1, APCDD1, APEH, API5, APMAP, APOE, AREL1, ARHGDIG, ARHGEF26, ARHGEF35, ARL13B, ARL6IP5, ARSB, ARSI, ARSJ, ASCL4, ASS1, ATF1, ATF4, ATN1, ATP10D, ATP13A2, ATP1B1, ATP2C2, ATP6V0E2, ATP7B, ATRAID, AUNIP, AXIN2, B3GALNT1, B4GALNT4, B4GALT1, BACE2, BAG6, BAMBI, BCAM, BCAR1, BCL11A, BCLAF1, BMP4, BMP5, BMP7, BMPER, BOK, BORCS7, BPGM, BRSK1, BSG, BTF3, BTF3L4, C11orf87, C12orf57, C16orf54, C1QL4, C1orf198, C5, C5orf15, C5orf63, CA3, CA8, CACNA1H, CACNB3, CAD, CADM1, CADM2, CADM4, CALR, CALU, CAMK1D, CAMSAP1, CAP2, CAPS2, CARMIL1, CARMIL2, CAV1, CAV2, CBFA2T3, CBLN1, CCDC107, CCDC112, CCDC125, CCDC126, CCDC175, CCDC32, CCDC40, CCDC50, CCDC80, CCDC88A, CCN1, CCN2, CCND1, CCNJL, CCR6, CD151, CDC14A, CDC42EP3, CDC50A, CDH1, CDH11, CDH2, CDH24, CDH3, CDH4, CDH6, CDX2, CDYL, CELSR1, CEMIP2, CEP128, CERS6, CES1, CGGBP1, CHD3, CHRAC1, CHRM2, CHST15, CKB, CKLF, CLCN4, CLCNKA, CLDN6, CLIC2, CLIP2, CLPTM1L, CNIH2, CNN1, CNOT3, CNPY4, CNTN1, CNTNAP3, CNTNAP3B, CNTRL, COL10A1, COL14A1, COL17A1, COL18A1, COL1A1, COL26A1, COL3A1, COL5A1, COL9A3, COMMD2, COMT, COTL1, COX20, CPPED1, CPT1C, CRABP2, CREB5, CREG2, CRELD2, CRH, CRHBP, CRISPLD1, CRISPLD2, CS, CSNK1A1, CSRNP1, CSRP1, CSRP2, CTSF, CTSL, CUX1, CXCL12, CXCL14, CYBA, CYP24A1, CYP4V2, CYTH2, CYYR1, DAAM1, DACH1, DACT1, DAPK3, DBN1, DCBLD1, DCLK2, DCN, DCT, DDX18, DDX5, DENND2D, DENND6A, DERL1, DHTKD1, DHX30, DIS3L, DLC1, DLGAP1, DLGAP2, DLGAP4, DLX2, DMRT2, DNAAF19, DNAAF9, DNAH11, DNAH6, DNAJC1, DND1, DNM1, DOCK8, DOK4, DOK5, DPF1, DPF2, DPH3, DPP10, DPP3, DRD2, DSC3, DSCAM, DSEL, DTD2, DUSP14, DUSP4, DVL2, EBP, ECH1, EDIL3, EEF1A2, EFNA2, EFNA5, EFR3B, EGFL7, EHD1, EID2, EIF4G2, ELAVL2, ELMOD1, ELN, EMC1, EMC10, EML1, EN1, ENC1, ENDOD1, ENTPD4, EOGT, EPB41L3, EPDR1, EPHA2, EPHA8, EPHB2, ERC1, ERICH1, ERP27, ERRFI1, ESYT1, ETV3L, EYA2, FAABTP, FAAH, FADS1, FADS2, FAM117B, FAM180B, FAM20A, FAM217B, FARP1, FASTKD5, FAT3, FBLIM1, FBN3, FBXW4, FBXW8, FERMT2, FGF9, FGGY, FHL2, FHOD3, FIGNL1, FILIP1L, FLNA, FMO1, FNDC3A, FOXA1, FOXN3, FOXO1, FRMD4B, FRMD6, FSCN1, FSD1, FSIP2, FUT9, GABPA, GABRP, GADD45B, GALNS, GALNT10, GALNT13, GALNT6, GANAB, GAPDH, GAS2L1, GASK1B, GATM, GCNT2, GDF6, GDNF, GGA2, GJA1, GLI2, GLIPR1, GMPPB, GNAI1, GNAT3, GNG4, GOLGA8A, GOLIM4, GOSR2, GOT2, GPC2, GPC6, GPR153, GPRIN1, GPRIN3, GPX3, GRHL2, GRIK1, GRIN3A, GRIP1, GRPR, GSR, GUCY1A1, H3-3B, HACD1, HACD3, HAPLN4, HDX, HECTD2, HEPH, HES3, HES4, HES6, HHIP, HLA-A, HLA-C, HLTF, HMCN1, HMCN2, HMGA2, HMGB1, HMGN1, HNMT, HNRNPUL1, HOMER1, HOMER3, HOXA3, HP1BP3, HPGD, HPS5, HSD17B12, HSP90B1, HSPA13, HSPA2, HSPA5, HSPB8, HTR1E, HTR2C, HTR7, HTRA1, HYAL2, HYOU1, IAH1, ICAM5, IFNAR2, IGDCC3, IGFBP2, IGFBP3, IGFBP7, IKBIP, IL20RA, IQCJ-SCHIP1, IRAK1, IRS1, IRS2, IRX1, IRX2, ISL1, ITGA4, ITGA9, ITGAV, ITGB2, ITGB5, ITGB6, ITM2C, ITPR2, IVNS1ABP, JPH1, JUN, KANK1, KATNBL1, KCNJ13, KCNJ15, KCNJ8, KCNMA1, KCNMB4, KCNN1, KCNN4, KCNS1, KCNT2, KCTD10, KCTD17, KHDRBS3, KIAA1191, KIAA1549L, KIAA1614, KIF1A, KIF26B, KIF5C, KIRREL1, KLC1, KLC2, KLHL9, KRR1, KTN1, L1TD1, L3MBTL4, LAMC1, LASP1, LATS2, LCTL, LDAF1, LDLR, LDLRAD4, LEFTY2, LEPROTL1, LGR6, LIMA1, LIMD2, LIMK2, LIMS1, LIMS2, LIN28B, LLPH, LMAN2, LMNB2, LMO1, LMO2, LMO4, LMO7, LOX, LOXL1, LOXL2, LPGAT1, LRFN4, LRRC4, LRRC8A, LRRN1, LTBP1, LUZP2, LYPD1, MAGEF1, MAK16, MAMDC2, MAML2, MAN2B1, MANEA, MANF, MAP3K1, MAP4K3, MAP4K4, MAP4K5, MAPK6, MAPK8IP1, MAPRE1, MARCKS, MARCKSL1, MASTL, MCM2, MCM4, MDGA2, MEF2C, MEGF9, MEX3C, MFAP2, MFN1, MICAL1, MICOS10-NBL1, MIOS, MKRN2, MLLT11, MME, MMP10, MMP17, MMP2, MMP9, MOB3B, MPDZ, MPZL1, MRC2, MSANTD3, MSI2, MSRB3, MTOR, MYCL, MYH14, MYH15, MYL6, MYL9, MYO19, MYOM2, MYORG, MYOZ1, NAB1, NABP2, NAGA, NALF1, NAV2, NCAM1, NCS1, NDN, NDNF, NDST1, NDUFS5, NES, NETO2, NEXN, NFATC2, NFIB, NGRN, NHSL1, NIPA2, NISCH, NKAIN1, NKAIN4, NKD1, NLGN2, NLN, NME3, NME4, NOC4L, NOL4, NOMO3, NOTCH3, NOTCH4, NOTUM, NOX4, NPAS4, NPC2, NPHP3, NPTN, NREP, NSMCE1, NT5DC2, NT5E, NUAK1, NUMBL, NUP88, NXF1, NXPH2, OCA2, ODAPH, OGG1, ORMDL1, OSBPL9, OTUD3, OTX1, OXR1, PACSIN2, PALLD, PBX1, PBXIP1, PCDH17, PCDH7, PCDH9, PCDHA12, PCDHB3, PCDHB5, PCDHGA6, PCDHGA8, PCDHGB4, PCGF3, PCP4, PCSK7, PDCL, PDE3B, PDE4D, PDE9A, PDGFC, PDGFD, PDIA2, PDIA3, PDIA4, PDIA6, PDLIM2, PDLIM7, PDPN, PDZRN3, PEG3, PENK, PFKFB3, PFN2, PGAM1, PGAM5, PGD, PHLDB2, PIEZO1, PIEZO2, PIGT, PIGW, PIGX, PIK3R1, PITRM1, PITX1, PITX2, PIWIL2, PKIA, PKIB, PKP2, PKP3, PLCB3, PLCXD2, PLD3, PLD6, PLEKHA7, PLEKHG1, PLEKHG2, PLEKHG4B, PLOD1, PLTP, PLXDC2, PMEPA1, PNMA1, POGLUT3, POPDC2, PORCN, POSTN, PPIC, PPP1R14B, PPP2R2B, PPP6R3, PRDM5, PRKAB1, PRKD3, PROS1, PRRG3, PRTFDC1, PSG7, PTER, PTHLH, PTK7, PTPN14, PTPRD, PTPRS, PTPRZ1, PWWP3B, PYGO1, QNG1, RAB15, RAB20, RAB22A, RAB34, RAB39B, RAD21, RAF1, RANBP17, RASA3, RASEF, RASGRF2, RASGRP1, RASL11A, RASL12, RBM38, RBMS1, RCBTB2, RCN3, RDH11, RELN, RGPD2, RGPD4, RGS2, RHBDD1, RHOB, RHOBTB3, RIOX2, RIT1, RND3, RNF10, RNF212, RNF217, RNF4, ROBO1, ROBO2, ROR1, RPN2, RPRD1B, RPSA2, RSPO1, RSPO3, RTN1, RTN4R, RUNX1, RUNX1T1, RWDD2B, RYR3, SACS, SAMD1, SAMD3, SANBR, SAR1B, SBK1, SCAMP5, SCD5, SCHIP1, SCUBE3, SDC2, SDK1, SDSL, SEC24D, SEMA3A, SEMA3C, SEMA3D, SEPTIN3, SERP2, SERPINH1, SERTAD4, SF3A1, SF3B4, SH3GL1, SH3RF1, SIPA1L2, SKIL, SLC15A4, SLC16A10, SLC16A14, SLC16A9, SLC1A6, SLC22A17, SLC24A3, SLC25A25, SLC25A4, SLC25A48, SLC27A4, SLC37A3, SLC39A3, SLC3A2, SLC43A3, SLC44A2, SLC4A8, SLC6A11, SLC6A8, SLC7A1, SLC7A11, SLC7A5, SLC8A1, SLCO2A1, SLFN12, SLFN13, SLITRK6, SMAD3, SMAD7, SMARCD1, SMCHD1, SMPDL3B, SMURF1, SMYD3, SNCAIP, SNRK, SNRPN, SNURF, SORCS1, SORT1, SOST, SOX15, SP4, SPARCL1, SPATS2, SPINT2, SPOCK1, SPOCK3, SPRY2, SPSB1, SPTBN2, SPTBN5, SRF, SRR, SRRM4, SRSF6, SSC5D, SSR4, ST3GAL5, ST6GALNAC3, STC1, STIM2, STK39, STN1, STOM, STON2, STRBP, STRN4, STX6, SUCO, SULF2, SUMF2, SUSD4, SVIP, SVOPL, SYCP2, SYDE1, SYNPO2, SYT1, SYT11, TAB2, TADA3, TAFA5, TAGLN, TBC1D16, TBC1D9B, TCEAL2, TCF3, TCF4, TCF7L2, TCIM, TCTN1, TDG, TDRD3, TEAD1, TEAD2, TENM2, TENM3, TES, TFAP2B, TFRC, TGFB3, TGIF1, THBS1, THUMPD3, TIMM23, TIMM23B, TLE2, TLE5, TLN2, TLR3, TM6SF2, TMCO4, TMED9, TMEFF2, TMEM117, TMEM121B, TMEM132A, TMEM132C, TMEM158, TMEM200A, TMEM200C, TMEM266, TMEM51, TMPO, TMPRSS11F, TMTC1, TMX3, TMX4, TNFRSF12A, TNFRSF19, TNS3, TOM1L2, TOP6BL, TPM1, TPM2, TPM4, TRIM58, TRIM6, TRPC5, TRPM3, TRPS1, TSHZ2, TSLIG1, TSPOAP1, TSPYL5, TTC27, TTC32, TTC38, TTC9, TUBB, TUBB3, TUBG1, TWF1, TWSG1, TXNDC15, UBB, UBE2J1, UBE2L3, UBIAD1, UBL4A, UBXN2A, UCHL1, UFL1, UGP2, UHRF1, USB1, USP12, USP39, USP5, UTP18, UTY, VASH1, VASH2, VASN, VCL, VEPH1, VGF, VGLL3, VGLL4, VPS45, VSTM2L, VWA3A, VWC2, WASF1, WBP1, WLS, WNT10A, WNT3, WNT4, WNT6, WNT7B, WWC2, WWC3, WWTR1, XDH, XKR4, XPR1, YWHAZ, ZAR1L, ZBED11, ZBTB1, ZBTB40, ZC2HC1A, ZCCHC12, ZFAND3, ZFHX4, ZFYVE16, ZIK1, ZMIZ1, ZMYND11, ZNF107, ZNF124, ZNF280B, ZNF280D, ZNF283, ZNF365, ZNF385B, ZNF43, ZNF439, ZNF471, ZNF48, ZNF492, ZNF513, ZNF521, ZNF552, ZNF596, ZNF618, ZNF641, ZNF667, ZNF676, ZNF677, ZNF681, ZNF71, ZNF718, ZNF729, ZNF835, ZNF850, ZNF92, ZNRF3
